Gene lists read by software from the paper's tables and supplementary files (Rummagene). Names were converted to human gene symbols, whatever the organism studied; row order is not kept.

Genes (738): SPTBN1, RFX3, NSF, CCDC171, PTPRM, PCNX2, SHISA6, TENM4, SOX6, SGIP1, SLC24A2, GALNT17, WDR17, NPAS3, QKI, LRP4, SESTD1, KLHL32, KCNC2, TRAPPC9, NEGR1, NDST3, SV2A, ITM2B, ASTN2, EIF1, KCNIP1, LRRTM4, MAN2A1, ADRA1A, PLPPR1, SOX5, HACD3, GPR155, C11orf58, ZMYM2, PARD3, TNIK, EPHA3, NLK, ZFAND3, COP1, HS6ST3, FOXP1, TRIM33, SPOCK1, ADGRB3, ENSA, KIAA1549L, HERC4, CDH18, CEP112, WSB1, PTPRD, DIAPH2, SCN1A, BASP1, MAGI1, PPP1R12A, PRELID2, KTN1, RERG, LONP2, PCDH15, NCOA1, NOVA1, SON, MAP1LC3A, RGS6, DPP10, DENND1A, ATRX, OTUD7A, AKT3, LRRC4C, CADM2, CNKSR2, ZBTB16, HSP90AB1, GAS7, AGAP1, SRSF7, CHRM3, NTM, MORF4L2, CHN1, FHIT, GALNT11, CNTNAP4, IL1RAPL2, PPP1R9A, CRH, TMEM132B, SYT11, TSPAN5, FNBP1, CCK, RGS12, CACNA1C, KCND2, CACNA1E, ATRNL1, LDLRAD4, MYO9A, ALDOA, GNAL, TIMP2, NSMCE2, H3-3B, PTPRG, CA10, GRIK1, NLGN4X, RORA, KSR2, GPX4, TRIM2, PITPNC1, GALNTL6, IMMP2L, FLRT2, PIP5K1B, ANK2, FRYL, PHYHIPL, TUT4, MAPK8, PPM1E, BTRC, MYO6, ERBB4, UGGT2, CCNI, PLD3, CNTN1, NAV3, FNBP1L, TMSB10, SNAP25, CALM3, HINT1, ZNF609, RGL1, RGS7, SCN8A, BTBD8, DTNB, GRM1, RAB3C, GRIA3, APP, EVL, CNTNAP2, RAPGEF5, PACS1, UNC5C, SH3RF3, ITM2C, BACH2, ZNF804B, ANKRD11, JAZF1, ROBO2, NRXN1, STXBP1, SPOCK3, PEX5L, SPIDR, LARP1, PRNP, GUCY1A2, CDK14, CAMK2A, KIAA0930, GRIN2A, KCNQ5, CAMK2N1, PTPRN2, OLFM1, GPM6A, FUT9, CTNND2, TARBP1, KAZN, CCDC85A, RASAL2, CTNNA2, ZNF608, NELL1, ANKRD12, GMDS, LIMCH1, SHC3, ZNF704, FAT3, GRIP1, DDX24, CHSY3, SLC6A1, PPP3CA, GABRB1, SCG5, CACNA2D1, DPYD, ADD3, ACADVL, IL1RAPL1, AGO3, CADPS, KCNIP4, KHDRBS3, CXCL14, PTPRT, PLCL1, CYRIA, SLC44A1, GDAP1, EPHA6, HYDIN, FCHSD2, APLP2, GABRB3, OSBP2, JMJD1C, DCLK2, DENND4A, ABI1, CRACD, ST6GALNAC5, MEF2A, UNC5D, NSG2, BTBD9, LCOR, NEDD4L, TOX, SLC39A10, CDH13, FBXO11, GRIN2B, GAD2, LRBA, PRR16, CNR1, SGCZ, CSMD1, DGKI, CDH4, FAF1, PROX1, SORBS2, SSH2, L3MBTL4, CIRBP, FTL, RBFOX1, ANO4, PRKD1, PBX1, NRG1, SRSF5, MYCBP2, CHPT1, MYO5A, PLPPR4, NETO2, ESF1, PATJ, FRMD5, FAM110B, PHACTR1, TIAM1, PDE3B, GLS, MMP16, EPHA7, WWOX, SPOCK2, TLK1, MSI2, WWP1, ARHGAP32, RBFOX3, RAB11A, RANBP17, IQCJ-SCHIP1, SPTBN4, CAMK2B, CLU, PPM1L, MLLT10, SPIN1, CACNA2D3, FRAS1, PPFIA2, MKLN1, NCAM2, AIG1, VPS13A, GPM6B, CDH20, DNM3, SAMD12, ARID4B, FSTL5, YWHAZ, RIMS1, THSD7B, VTI1A, LRRC7, ZFPM2, TBL1XR1, RALYL, HSP90AA1, TMEM178B, DNAJC6, EML6, INPP4B, NFIB, CELF1, R3HDM2, GRIK2, TJP1, DOCK4, CACNA1A, LRP1B, TTC28, VPS13B, ADAM23, GRM8, ABTB3, INPP4A, UNC13C, AGPAT4, ARL6IP5, EEF1A1, MAPK10, TUBA1A, DCLK1, DOP1A, CACNA1B, GARNL3, KIDINS220, MAP2K5, CACNB4, USP11, COG6, KIAA1217, TTC3, CTDSPL, FMNL2, ACBD6, SLC8A1, HOMER1, TMEM232, SERINC1, LDB2, OGA, TUBB2A, SARAF, PCSK1N, ACACA, GPR137C, ARL4C, PTPRR, RCAN2, ZMAT4, MLLT3, RBMS3, ROCK2, NDFIP1, TRHDE, HECW1, ENC1, NHS, BRINP3, ASIC2, ACTB, CCSER2, PLXDC2, UCHL1, PLCL2, PDE3A, AGBL4, MAN1A2, NBAS, ZNF483, UNC79, MBD5, CNTN3, SIK2, ARPP21, LCORL, RNF150, PHF20L1, MICU2, VIP, ATG7, USP9Y, AP1S2, PKD1, GRM7, MNAT1, CELF5, NRG3, CCNY, PDE4D, GNAQ, CACNG3, GAP43, HMGN3, PIK3R1, KIAA0825, PRKG1, CDH10, LY6H, SCLT1, ASAP1, MBOAT2, NXPH1, LMBRD1, SLC9A9, ANKH, PPIA, DLGAP2, NELL2, NLGN4Y, LPP, KALRN, STMN2, LRRTM3, UPF3A, NR3C2, CNTNAP3B, RUNX1T1, PSAP, MAP1B, LANCL1, PCDH7, OSBPL6, SDK1, DLG1, CTTNBP2, SRP14, FOXN3, ENTPD3, HIVEP2, PCGF5, LDHB, CNTN5, CDH8, OPCML, SYN2, MTSS1, ZNF292, ADCY1, PRKCB, HPSE2, NFAT5, SYNE1, PGM2L1, PTK2, ZNF385D, PSD3, CAMK1D, R3HDM1, WDPCP, REV3L, TNR, LHFPL6, BEX2, ANKS1B, CACNB2, SPHKAP, DNM1, PPP2R2B, ST7, NDRG4, SNAP91, FGF13, MAP2, GRIA2, TBC1D5, C2CD5, VSTM2A, CMSS1, NME7, SMYD3, APOO, GALNT13, KCND3, CNTNAP5, SYN3, RABGAP1L, STXBP5L, FBXL7, TMTC2, AOPEP, PTPRK, EXOC4, ZNF804A, PI4KA, RAB3A, SAT1, BIN1, CELF2, MBNL2, ADCY2, DCC, SH3GL2, VWC2, PRKCA, LRFN5, DOK6, SSBP2, USP39, FOCAD, RALGPS1, MED12L, DYNC1I1, B2M, MTUS2, DLGAP1, OXR1, NAV2, GRM5, SHISA9, AK5, HDAC8, CRLF3, ADARB2, ANKRD30BL, IDS, SEZ6L2, PTBP2, MPDZ, RAPGEF2, SHANK2, PDZRN3, NECAB1, KHDRBS2, TCF4, NPTN, PDE8A, PODXL2, TAOK1, TRIM9, TNRC6C, LINGO1, UBE2E2, ASPH, XKR4, CCPG1, BEX3, CDH12, CYRIB, NCOA2, PARP8, KANSL1, TCF12, KCNMA1, SGCD, PTEN, TSPAN7, MARCKSL1, DMD, SDCCAG8, DNAAF9, MSRA, RYR2, PDE4B, AEBP2, SCAMP5, ABLIM1, RBM26, STAU2, DOCK10, NCALD, UQCRB, FGF12, NLGN1, HCN1, GALNT18, PGRMC1, EIF4G3, NALF1, ADGRL3, PLEKHA5, GABARAPL2, FAM120B, TMEM108, ICA1L, ERC2, SCG2, LHFPL3, DLG2, IGF1R, GPC5, TNRC6A, RELN, RASA2, LINGO2, CLASP1, SMARCA2, YWHAG, ALK, MAP3K5, SORCS3, PCDH9, ZNG1E, BAIAP2L1, KCNH1, CHCHD3, TENM2, RCN2, CMIP, FHOD3, FGF14, MAST4, CPE, ZNF536, TLN2, SLC25A12, PKP4, YWHAH, LARGE1, CERS6, SORCS1, EPHA5, RASGRF2, GAD1, BLTP1, KCNB2, GABRA2, FRMD4A, RABGAP1, CDH2, KIRREL3, OLFM3, PDZD2, NKAIN2, ARHGAP44, PLCXD3, STXBP5, SLC35F4, GRK3, CAP2, PDE4DIP, GRIN1, LRRFIP2, INPP5F, TENM3, NPTXR, ANK3, TSPYL2, CPEB4, ABI2, SGK1, ZNF280D, WDR7, ZEB2, CHD9, NRCAM, GNAS, THSD7A, CALN1, AKAP9, ARL15, PCSK2, APBA1, ELAVL2, GABRA1, SOBP, BMPR2, NSD3, SETBP1, SLC24A3, TTC14, PAK1, VSNL1, SLC35F1, SYNPR, ARHGAP26, FBXW7, KCNH7, PDE1A, CCDC88A, HTR2C, KCNAB1, TAFA1, CAMK2D, SET, NTNG1, NETO1, ERBIN, CSTPP1, TANC2, TRPS1, DSCAM, APC, RIMS2, SLC2A13, CALB2, MRTFB, PHACTR3, TERF2IP, WNK2, BRINP1, SRRM3, FBXL17, SIPA1L1, TENM1, AMPH, PPP2R2C, SYBU, GAPDH, ZBTB20, CHST11, ALCAM, KCTD8, SNRPN, PLD5, STRBP, PLEKHA7, GABBR2, CLSTN2, EDIL3, OCIAD1, ENOX1, EXOC6, DNER, PTCHD4, SEC62, BCL11A, DNM1L, KIF1B, SAMD4A, RUFY3
Column: 41467_2024_54579_MOESM7_ESM.xlsx-Grubman_AD_dataset-Grubman_AD_Dataset_Genes_differentially_expressed_by_vulnerability_score

Genes (1257): VTI1A, ACTN1, PDE4A, FARS2, ATG7, MLLT10, DLG1, UBR2, WDR7, ARHGEF3, CACNA1B, GABRB1, BICD1, ABR, KLHL29, PPP3CA, SEMA6B, SSBP2, KAT6B, ZBTB18, RORB, MPPED1, KIAA1549L, RB1CC1, SLC24A2, FAT3, ZYG11B, AVL9, GRIA4, NPTX1, PPP2R2C, HSP90AB1, OPCML, NEXMIF, RNF11, PI4KA, PYGB, PKD1, TRPC1, ARHGEF25, ZMYND11, VPS13C, NCOA2, HECTD4, KIF3A, ANKRD33B, RNF115, NPIPA1, CA10, FAM171B, ZNF385D, ARHGEF4, PCLO, AHI1, ITPR1, FCHSD2, PCSK2, BRINP1, PCDH11Y, SV2B, DYNLL1, VGF, WWOX, AGTPBP1, GLG1, SEZ6L2, SLC30A10, RYR2, DIPK1A, YLPM1, BRSK2, PNMA2, FAM81A, PRKAR1A, MED12L, ZNF365, BCL11A, TRHDE, TMSB4X, IGSF21, ARHGAP44, KCNK1, SLCO3A1, DNAJC1, HDAC4, MAPK8IP3, TMEM63B, ST6GALNAC5, PEAK1, RNF24, SREBF2, RERE, PLEC, DAPK1, LRRTM4, CAMKK1, EXOC4, SYBU, MACF1, NLGN1, PKM, LDB2, UBE2H, ZFYVE28, GPATCH8, ABLIM2, GBF1, GPHN, KCNH3, VPS13D, BCAS3, UNC5A, MAP1LC3A, RSF1, KIF13A, ANKRD36C, NLK, ANKRD11, ZFPM2, SV2A, GRID1, FGF12, REPS1, UBE4B, XKR4, BPTF, ODF2L, TBC1D32, CSNK1E, PRR16, MAGI1, PRKCZ, ARL17B, GRK3, TNPO2, ADGRB2, CSTPP1, TAFA1, SSX2IP, KCNC2, CORO2B, HS6ST3, LUZP2, CEP126, MACROD2, CNNM2, TANC2, CATSPER2, EIF1, NRXN2, PDE4D, BICRAL, NALCN, MAP2K5, TMEM232, OXR1, ITM2B, PCDH15, GRID2, DOCK9, L3MBTL4, GPC5, PCNX2, POU6F2, PRPF19, FMN1, PPP1R16B, OLFM1, CELF4, MPHOSPH8, QKI, CPE, TOLLIP, CCDC85B, TCF12, ADAM23, CD99L2, SORCS3, WASF1, PTK2B, FXYD7, UBL3, B4GAT1, LDLRAD4, SLC4A8, CACNA2D1, MAN2A1, TSPYL1, KIAA0319, SIPA1L3, SPIN1, TTC28, HNRNPK, MAST4, NFIA, SBF2, PITPNC1, SLC8A1, ZNG1E, VSTM2B, LINGO1, NRGN, PRRC2B, GHR, UBR5, LY6H, ERC2, SHTN1, ABLIM1, MICAL2, SMYD3, PIK3R1, PCDH9, NRXN3, SLIT1, CASK, TTC3, GABRA1, ELMO1, GALNTL6, APLP1, CLASP2, CACNA2D3, DIRAS2, CSMD3, LIN7A, PLPPR4, TACC1, IQSEC3, LINGO2, CCSER2, STXBP5, SUMO3, NBEA, CPNE4, ARL15, SGCD, ENSA, DNM1L, CDK5R1, PDP1, SPOCK1, TNKS, NEGR1, ANKRD12, BACH2, GMDS, DTNA, DMXL2, VSTM2L, CD200, NFASC, PAM, NKTR, ANO3, TMSB10, PLCB1, PPM1E, SH3KBP1, KCNQ5, MARK1, GRM1, BTBD9, LRRC4C, NMNAT2, PTPA, TMEM178B, NRXN1, AK5, PSIP1, CADM2, PLEKHA6, NELL1, KCNAB1, KIAA1217, CERS6, ITFG1, CCDC85A, ENC1, RBM26, EVI5, ARHGAP21, STMN1, ABI2, GABBR2, ANKRD28, PRKCB, CDH18, INPP4B, CARMIL1, PTPRO, KAZN, VPS13A, SYNGR1, HPCA, EXT1, CCSER1, CACNG3, CBX6, RAPGEF5, LRRC7, NCAM1, KIF21A, TSPAN5, ADGRB1, DGKZ, FAM171A1, GNB2, RGS4, CACNA1A, SEC62, NDFIP1, PDZD2, ERBB4, INTS1, FOXN3, KIF1B, SYN3, MBNL2, NTRK3, AGAP1, USP11, MYT1L, DENND4A, KALRN, MEIS3, DIP2B, MAPK10, CSMD2, RORA, KIF5C, TECPR2, EPB41L2, CCK, PHACTR3, FTH1, PALM, SNCA, FTL, ZNF804B, APLP2, USP9Y, DHX30, LYNX1, MED13L, ZNF91, KCNB1, KCNQ3, ROBO1, RASGEF1B, DCC, NEFL, KCNQ2, BLCAP, R3HDM2, DDX24, PAK3, EFNA5, LRFN2, CHL1, NCOA1, SIPA1L1, MEIS2, RAB3A, CRTC1, DGKI, GARNL3, RIT2, TUBB, PRKACB, CTNND2, GABRB2, CLIP1, DAAM1, SORCS1, REEP1, MCTP1, CDH9, HMGCR, ZNF609, NFIC, SYNPO, DGCR2, GNAL, DNAJB2, ATRX, GATAD2B, ANKH, CADM3, DLGAP2, LRRFIP1, TMTC2, TRIM44, DDX5, PRKCG, RAP1GAP, ACTN4, TYRO3, SPAG9, AGAP2, PTGDS, ASIC2, AIG1, ZNF280D, FER, FBXO44, PPIA, DCLK1, PTPRR, PDE3B, ABHD2, CAMK1D, VPS53, GAPDH, B4GALT6, BRINP3, EXOC6, FAM153A, CDH8, SNTB2, SYN2, LRRC37A3, TLN2, BMERB1, C1orf21, NCOA7, PITPNM2, CDH22, KLHL32, CAPZB, HCN1, PUM1, CACNA1D, CCDC57, STXBP1, SMAP1, NSMF, NAPB, FGF13, NUAK1, CTSB, PDE2A, FBXO11, DGKB, GLS, IL1RAPL1, NTRK2, CDK8, GRM3, FAM135B, CTBP1, NAP1L3, SRPK2, ARID5B, DIP2C, PAFAH1B2, NLGN4Y, SRRM4, NOVA1, AKAP8L, SLC44A1, DYNLL2, KLF12, ARHGEF12, TNRC6A, SCAI, SEMA6D, MOSMO, CCDC3, LHFPL6, RNF130, MAP4, SENP6, PCGF5, MAP1B, SLC27A6, KCNT2, CTTN, CCNY, DOCK4, SNED1, QTMAN, RIMS2, ZNF385B, PSD3, MBP, YWHAE, ZNF292, DCAF6, CKB, ZDHHC21, FBXL17, TRIM9, ELAVL4, ZSWIM5, SLC4A10, ARHGEF7, CACNG2, SLC12A5, TRIO, TTC14, DST, RUNX1T1, COL26A1, RHEB, CHD5, DZIP3, SNX32, PLPPR2, FAF1, CADPS2, ADARB2, MTUS2, ZNF721, LRP1B, LENG8, PRKAG2, ADCY1, UQCRH, PTPRN, SPATS2, OAT, NETO1, MNAT1, COBL, PPP2R2B, MYCBP2, NFE2L1, APP, SLC39A10, NFIB, MKLN1, CDH10, PPM1H, NELL2, NPAS2, PREPL, PRKAR1B, UNC13A, BSG, MMP16, USP22, RAB40C, CLU, ZEB1, EPC1, GDA, STPG2, NF1, GRM7, DAB1, SNPH, PTPRS, CNTN3, SNAP25, SYT14, EFR3B, NECAB1, ANO4, DDAH1, ABCA5, OTUD7A, NEURL1, UGGT2, NFAT5, STXBP5L, TCF4, HTR1E, LHFPL4, G3BP2, NTNG1, DPP6, MORF4L1, TMEM132D, TUBB2A, ANKS1B, RABGAP1, FBXW7, MAN1A1, AGBL4, GTF3C1, PPP2CB, PKNOX2, NAV3, NPTXR, CAMK2A, LRRC8B, PAN3, RALGPS1, TARBP1, HDAC9, PID1, FAIM2, SIDT1, TMEM178A, NKAIN2, TTC39C, PLEKHA5, PPP1R13B, SH3RF3, MAP2, PCSK1N, PHACTR1, FMN2, RBMS3, SPAG16, SIMC1, SLC23A2, PRNP, KCNH7, SCN3B, RFX3, EXOC6B, TENM3, SYNPR, SCG2, NPTX2, PDE1A, ADD2, IGF1R, PTPRT, SCAMP5, COP1, ATXN2, MTDH, TPT1, FGF14, PEX5L, TMA7, RTL8C, TNRC6B, SUSD4, TUT4, GABRG3, GPX4, SLC2A13, MORF4L2, CSNK1A1, MTCH1, EPHA6, LMTK3, FSTL5, IDS, TBCA, SCD5, NISCH, FLRT2, GDI1, NR3C1, MTA3, TTBK2, CNTN4, ICA1L, ABHD12, SLC6A7, CLIP3, JUND, PTMA, CTTNBP2, CHCHD3, PPP2R5C, GTF2I, LMO4, NEUROD2, ST7, MAGED1, MPRIP, ASAP1, HSP90AA1, ATL1, ARGLU1, XKR6, LONP2, LUC7L3, SCN1A, SHISA9, IQCJ-SCHIP1, DYNC2I1, USP33, SDC3, PKP4, TSPAN7, KHDRBS3, NAV1, GPC6, SLC38A1, CA11, GRIA2, YPEL3, LSAMP, CYP46A1, AKAP6, ARC, PUM2, SOBP, LRRTM3, SYNDIG1, INPP5F, UVRAG, NALF1, KCNMA1, ADCY9, FMNL2, CSGALNACT1, STMN3, R3HDM1, PTPRA, PLD5, GALNT9, DMD, KCND2, SLIT2, UNC79, HOMER1, DLG2, AKT3, CRACDL, ZNF638, SCLT1, NIN, SCN8A, CADPS, APBA1, PRKAR2B, ACACA, WDR82, CNTN5, CTNNA2, ZNF536, CACNA1C, DNM3, MAGI2, NDFIP2, DOCK3, GALNT13, PEBP1, GOLM2, KHDRBS2, RBFOX2, NBAS, SRGAP3, CREG2, SLC8A2, PPP1R12A, DYNC1I1, ABCB1, CHRM3, CDKL5, CELF2, CTDSPL, ENAH, PTPRM, STX1B, ATN1, TNIK, CABP1, ZEB2, FUT8, RTN4RL1, PHYHIP, FOCAD, ERC1, VPS8, LMBRD1, FHOD3, RAPGEF2, RASAL2, DIRAS1, FSTL4, CNTNAP5, KMT2A, RGS12, NUMB, NDST3, ZMYM3, ROBO2, SNRPN, TFDP2, PRKG1, SFPQ, AFF3, KIFC2, ZFAND3, STRBP, INSR, PAFAH1B1, RAP1GAP2, ZMAT4, TSPYL4, PAK1, SLC22A10, CHN1, PRUNE2, NEK1, VSTM2A, KCNMB4, MLIP, HS3ST4, SMARCA2, MAPK1, FNIP2, C1orf115, FRAS1, RAB11B, GRIK1, SLC44A5, SETBP1, DOC2A, MAP2K1, FAM13A, DTNB, ZBTB16, NDRG4, BDP1, PATJ, SLC9A6, KCNAB2, NSG2, KIDINS220, NPAS4, FRMPD4, CACNA1E, ANK2, ATXN7L1, MGAT4C, MIB1, SENP5, SYP, GRIN2A, EFR3A, BASP1, SYT1, SYT7, ANO5, ZNF804A, PPM1L, CLSTN2, ATCAY, ZDHHC14, TOM1L2, MYRIP, CEP170, EML6, KCTD1, MAP3K5, TENM1, NUDCD3, PLD3, CSRNP3, ZNF148, NRG1, GAP43, ANKRD26, HTT, DLGAP4, CHD9, ELAVL2, TENM2, ELAVL3, NAV2, NLGN4X, SPTAN1, GRIP1, GRIK2, PGRMC1, HP1BP3, ANK3, SH3GL2, GNAQ, SLC26A3, OLFM2, DSCAM, DDX17, PTPRG, EFHD2, BSN, URI1, OLA1, CNTNAP2, WNK2, PLCL2, TLE5, PDZRN4, HIVEP2, PODXL2, LRFN5, TRAPPC9, VWA8, SORBS2, PGBD5, PRDM2, CAMK2N1, SARAF, TSPYL2, PHIP, SATB2, SPOCK3, BMPER, RIMS1, SIK3, MYO16, PKIA, APBB1, PTPN4, NCALD, CDK14, ASTN1, PRICKLE1, TESPA1, LMTK2, SYT11, BAIAP2, FAR2, MAP4K3, NWD2, CHSY3, CLSTN3, ADCY2, HIVEP3, RASA1, RETREG1, STX1A, MYH10, EPB41L1, FOXP1, LYST, KCNH1, GRM5, BIN1, UBE2E2, CANX, ADGRL3, FARP1, TMEFF2, ALDOA, TMEM130, KDM5B, TAFA2, ITPR2, ADAM11, CUX1, PLXDC2, TAF1D, ARPP21, DPP7, TMEM117, ZFYVE9, ANKRD30BL, RBFOX3, ACTR2, TIAM1, RAB3C, DPYD, TTLL7, NEDD4L, PLXNA4, PDXK, ATRNL1, GABBR1, NUCKS1, ALCAM, KSR2, SCAMP1, DNER, NR3C2, KIRREL3, CTXN1, PCDH7, BEX3, ACAP3, PLXNA2, SLIT3, RASA2, EEF2, HNRNPDL, OLFM3, RNF157, SYN1, GNAS, AKAP9, SSBP3, GSK3B, GPM6B, CAMK2B, FYN, RALGAPA1, AEBP2, RASGRF2, STMN2, RIMBP2, TSHZ2, SIK2, CNKSR2, GUCY1B1, SH3PXD2A, ARNT2, BEX1, UBC, HERC4, CMTM4, ARHGAP35, PTK2, CIT, SLC22A17, RGL1, ANKRD36, CPLX1, PURA, KCTD8, CIRBP, CERS4, CYFIP2, MICU2, GRIK4, PPHLN1, TAOK3, CHGA, TENM4, TAFA5, MEF2A, PIBF1, TJP1, FNDC3A, TCERG1L, CSDE1, NSD3, MAPK8IP1, CAMK2G, TMBIM6, KCNB2, ARFGEF3, ARHGAP32, NXPH1, FRMD5, ACSL3, LMO3, KCNJ3, GRIA1, SMG6, MRTFB, DPP10, INA, CPEB3, CDH13, CAMK2D, ASTN2, KIF26B, ADGRL2, GALNT18, PRKCA, BTBD8, ACTG1, PHF20L1, RBM39, SIRPA, ZSWIM6, THRB, MSRA, HSD17B12, ZNF483, MAN1A2, ACIN1, APBA2, SERINC1, ARPP19, PRKN, AUTS2, NIPAL2, APBB2, PRKCE, MBD5, MAPRE3, CELF5, ATXN1, ENOX1, DSCAML1, GAREM1, SPOCK2, MAP1A, PPFIBP1, VAPA, CDC50A, HECW1, ARMC9, TOX, DENND5B, NCS1, KLC1, CACNB2, SGK1, RAPGEFL1, ST8SIA5, PPP1R9A, SUB1, PDS5A, CALY, SLC35F3, GRIA3, KIF1A, IL1RAPL2, SORBS1, SPPL3, WSB1, PTPRD, NCAM2, CBLN2, YWHAH, GABRB3, SLC6A17, PDS5B, RNF144A, TPST1, PTPRE, REV3L, GPR155, SPARCL1, DHFR, KLHL2, PSAP, CAMSAP2, RALYL, PBX1, PLCL1, GPM6A, PTPRJ, RAB2A, WDR17, PDE4B, ENO2, ST8SIA3, THSD7A, SGCZ, MMP17, MYO5A, SNAP91, LARP1, PARP8, SLC35F1, KIAA1328, NAALADL2, JMJD1C, EPHA4, TRPM3, NRCAM, PHF14, TTYH3, NGEF, GRIN2B, HPCAL1, CXXC5, ACYP2, BRINP2, CALN1, ARHGDIG, PHF21A, TCF20, CNTNAP3B, RFX7, DGKG, HERC1, TIAM2, RGS6, LPP, PIP4K2B, PCSK7, SDK1, LRRFIP2, PEA15, C8orf34, JPH4, RYR3, CAMTA1, RAB11A, SUZ12, OSBP2, OSBPL6, KCTD16, CALD1, DLGAP1, WIPF3, RBFOX1, CACNB4, GCC2, TUBA1B, SCN2A, BIRC6, ZMYND8, TERF2IP, ELL2, PDE8B, EDIL3, PGAM1, SLC17A7, ZMYM2, NETO2, RAB11FIP4, VOPP1, PCM1, KCNIP4, PPP2R5E, CUX2, PTPRK, INO80D, ARHGAP26, SORL1, CLASP1, NRG3, CAP2, PCDH11X, ARID1B, GNB1, HNRNPA2B1, ARF1, AKAP11, LRP4, MAST3, CDH2, XYLT1, VSNL1, GALNT17, UHRF2, NPAS3, OSBPL1A, LARP1B, MYO1D, NTM, MDGA2, RGS7, JAKMIP2, CSMD1, PDXDC1, PAPSS1, SCMH1, PPP2R1A, KCND3, LIMCH1, FRRS1L, ICA1, BCOR, ADGRB3, CDC42, HS3ST2, DNM1, TNR, CPLX2, DOP1A, ITPK1, STK39, RAB11FIP3, PHYHIPL, CADM1, KIAA0930, EEF1A2, EIF4A2, LRRC4B, SLC25A12, DIAPH2
Column: 41467_2024_54579_MOESM7_ESM.xlsx-Leng_AD_dataset-Leng_AD_Dataset_Genes_differentially_expressed_by_vulnerability_score

Paper: PMC11585576
